Paper: PMC11305391
Gene lists read by software from the paper's tables and supplementary files (Rummagene). Names were converted to human gene symbols, whatever the organism studied; row order is not kept.

Column: sciadv.adn7187_sm.pdf-7-IL1a
Genes (7): IL7R, IL2, IL31, IL6, IL2RA, IL4, IL27
